Gene lists read by software from the paper's tables and supplementary files (Rummagene). Names were converted to human gene symbols, whatever the organism studied; row order is not kept.

Genes (17): TUBB3, IL6, IFIT1, CCL5, CCL2, ISG15, SERPINA1, CXCL8, GAPDH, IFIT3, COL1A1, ZFP36, GABBR1, CCN2, TGM1, CXCL10, CST1
Column: mmc1.pdf-15-Gene_name

Genes (67): IL10, MIF, VEGFA, IL7, TNFSF14, CXCL10, AR, GDF15, CCL19, CXCL9, CCL28, IL6, GDNF, CCL7, IGFBP4, IFNL1, IL17F, CCL1, PF4, CCL25, IFNL2, PIGF, TNFRSF11B, IL11, TIMP1, IGFBP3, BTC, CXCL16, TSLP, FGF4, IL15, SPP1, HGF, CXCL5, CCL5, CCL17, IL4, BDNF, CSF1, IGFBP1, ICAM1, IL6R, CCL14, EGF, CCL8, IL5, FGF7, IL31, IL17A, CCL20, CCL2, CCL13, IGFBP6, PROK1, IL9, NTF3, CXCL11, IL1RN, CCL27, LIF, IL2, IL13, CXCL13, KITLG, VEGFD, CCL23, NTF4
Column: mmc2.xlsx-HG_vs_NC-proteinID

Genes (28): LTA, CCL1, IL12B, TNF, IL6, PF4, IL5, CCL28, AXL, CCL14, IFNG, CCL4, IL13, TGFB1, CCL8, CCL5, CXCL11, BDNF, IL15, IL1RN, CCL13, CXCL8, CCL7, IL16, AREG, CCL15, IL2, NTF4
Column: mmc3.xlsx-Sheet1-Symbol

Genes (1681): MMP10, NLRP1, JPH4, DNAAF1, SLITRK3, SCML4, PCDHGB4, CPT1C, WDR38, ZFHX3, KCNE1, POTEI, TRPV2, GRM1, DNAI3, COL27A1, ACTG2, SGMS2, TTK, ADAMTSL2, CNIH2, F2RL2, PDE11A, CIMAP3, PDGFC, RAI2, NOS1AP, ZNF83, CTNND2, C4B, TOGARAM2, CCRL2, SYTL5, TRHDE, DYNC1I1, SYP, SMAP2, L1CAM, CAMKV, SPAG6, CCDC170, CDH12, CHL1, PCDHGB2, HTR2C, DGKI, ZSCAN18, ZIC5, DNAJB13, ARHGDIG, MAPT, ADARB2, SEMA4A, SST, LMOD1, ASIC4, GPRIN2, GNG2, SNAP25, NKD1, DRC2, GAREM2, MSANTD1, CEP162, REC8, DHRS4, TTYH1, NAP1L2, ALK, BEX2, DCHS1, MSRB3, MARK1, PIEZO2, TBC1D19, KIT, LTBP1, KIF9, SCUBE1, PRSS33, TAFA5, LRRC74B, CADPS2, CHD5, SYT13, CX3CL1, MNS1, PRKD1, SPP1, CLIC2, LRRTM1, CACNA1G, SEMA5B, TIE1, DIRAS1, KSR2, SLC7A4, MUSK, RSRP1, SHOX2, NPTX2, H2BC4, CNR1, GALNT1, LRP1B, DNALI1, ALDH1A1, STARD9, GYG2, RFX1, ZNF486, LRRC46, CELF4, TBC1D3D, NDC80, TCHHL1, ATOSA, PLCL1, ABCC8, SLC44A5, PHYHIPL, CDH6, DAB2, PIP5K1B, MCF2L, PNCK, RUNDC3A, CCNA1, NGEF, TENT5B, PDLIM3, CTNNA2, ESCO1, IFFO1, ASPM, CRB2, P4HTM, GPR137C, LRRC71, TMEM74B, MMRN2, MZF1, TSPOAP1, BBS5, SPEF2, DTHD1, EMILIN3, ATP9A, PNMA2, CDH8, HEYL, PNOC, NPTXR, SYT15B, GRP, ST8SIA1, EMX2, AASS, ACBD7, SMIM10L2A, CARMIL2, KLHL24, PCDHGC3, LRRCC1, ERICH2, PRAME, SEZ6L, CAVIN2, ODF2L, ABHD2, ATG9B, IQCH, LIX1, PNMA8C, MEX3B, SYT7, LRRN1, BSN, GASK1B, MXRA8, PRR29, DNAI7, PLPPR2, TEK, TEKT4, GABRA4, CFAP65, ISYNA1, GAS2L3, ODAD2, MGST1, RIMS1, TMEM200C, NCALD, ONECUT2, HCN3, ZSCAN1, NEGR1, CACNA1I, WSCD2, SSTR3, GAP43, CNTNAP2, TCF7, CAPS, CFAP299, LYL1, LEF1, SYT11, NFKBIZ, MMP17, SSTR1, FSIP2, S100A8, ST8SIA2, CFAP161, GDAP1L1, C11orf97, SMPD3, BORCS8-MEF2B, CD74, ATP2B2, SYN2, SLIT3, STXBP1, CPQ, RSPH10B2, EFCAB6, CENPF, KCNN3, DCN, TMEM158, KCNN2, CFAP47, RGS8, DLEC1, PPM1L, GJA1, PCDHGC5, CAMK2B, KANK4, ADGRV1, DUSP8, NDRG1, MCF2L2, SPRED3, NLGN3, ASIC2, ZCCHC12, RAB3D, IL1RAPL2, TRPM3, ERG, FEZ1, SH2D3C, NAP1L3, AKAP12, CABP7, SLAIN1, ATP8A2, IGSF1, PPP1R2, CEP152, ISL1, ZEB1, APOD, SULF1, NID2, ST8SIA3, RAB3C, STRA6, POU3F3, HLX, PCDHGB5, NME5, SAPCD1, GPR83, CEP170, FAT4, NCKAP5, INSYN2A, COL1A2, KRTAP1-5, MDGA1, MAGEA1, KIF5A, FGF13, PCP4L1, KALRN, PDYN, THY1, CEP126, RAPGEF5, GJB7, MAGED4B, FILIP1L, ELAVL3, FLG2, MEIS1, ZC3H12B, AUTS2, GPR27, AJAP1, FRY, TLR4, CALN1, MATR3, ZDHHC22, RUNDC3B, TRAM2, NME9, ATP1B2, KIAA0513, CD164L2, CACNA2D2, PLAG1, KCTD7, ZNF33A, C16orf96, POSTN, DAAM2, ERV3-1, PTGER4, ZC3H11B, NRG3, ADCY5, CIBAR2, SMIM10L2B, ISM1, COL19A1, ANO1, RCOR2, ZNF518A, ITGBL1, LDLR, FREM2, SLC16A10, ADGRA1, MPP4, GALNT9, ECEL1, NEK5, GNG11, PRKACA, TSNAXIP1, TTR, AK8, TNC, KIF20B, TMEM204, CRISPLD1, PTPRN2, CSMD2, HS6ST3, CLSTN2, USP13, EFS, SPAG8, CRB1, MAGEH1, IGFBP6, AGTPBP1, GALNT5, FAM181B, SEPTIN5, CACNA1B, PITPNM3, SLC24A3, TTC16, ELMOD1, SHISA7, DNAJC6, BAIAP2L2, MAP1A, MAB21L1, MORN1, C21orf58, CFAP100, MATCAP1, PRRT4, ZNF467, C4A, GPM6A, GRB14, OVOL1, MYCT1, IQANK1, PPP1R14C, GREM1, CFAP184, KCNQ2, BMPER, GPR162, CCDC184, SH3GL2, DNM3, ZNF844, CIMIP1, ASB16, PDK4, SPATA17, STEAP1, FAM216B, AK7, SOX6, ATP1A2, PTH1R, ANKRD1, CELF3, C2orf72, SLITRK1, TMX4, PRLHR, MTSS1, BRSK1, COBLL1, ADAMTSL3, ITGB3, CPA4, CFAP107, RAB7B, HHIP, IGFL4, GRIK3, FRMPD3, ATCAY, ZNF836, CIB2, RND2, MEGF8, MTCL2, MAPKBP1, CCDC40, ARHGAP39, NACAD, PITX2, TTC21A, ZNF521, PDE2A, TPO, MKKS, AXIN2, OLFML2B, COL3A1, DNAH6, COL5A1, GPC3, IGFBP7, SORCS3, GLP1R, LYN, SIPA1L3, DACH1, FMN2, KLHL13, FRS3, MEGF9, ZNF816-ZNF321P, PITPNM1, LRRC56, CXCL14, CCDC74A, ADGRL4, CNTNAP4, CATIP, ZNF709, CBFA2T3, CFAP157, KCNJ5, CNTN3, TMEM119, SPAG17, SCN2A, MRAP2, TAS2R19, DCC, GALNT12, RSPH4A, KCNB1, FOSB, GRM8, EFHB, SULT1A1, SYNE3, NFATC2, ASPNAT, SERPINB2, HCRTR1, IQSEC3, MAB21L3, RTP5, LINGO2, CEND1, RABL2A, SCG2, RPP25, ZNF789, NHLRC4, TBX18, RSPH10B, KCNA6, CAPRIN2, ACTL6B, NALCN, FAM133A, PACRG, TTC34, SVBP, PCSK1, SPSB4, MAEL, CCKAR, CFAP54, PDZD7, FOXF1, DNAAF11, AMPH, SPATA18, SAMD14, ODAD1, KCNMB2, ATP2B3, ANKRD26, CMKLR2, RAB3B, NTM, HSPA12B, UBXN10, MEST, FZD1, HRH2, ACSL6, RAET1L, LDB2, EFCAB7, TMEM145, CFAP44, BEX4, IFT54, ACVRL1, RGPD5, CACNA1E, CNNM2, WDR49, SYN1, VWA5B1, CHST1, TMPRSS15, ZIC4, GPRIN3, TNFSF4, CFAP126, MAST1, FAM171B, ZBBX, IFITM10, ANKRD36, LUM, KIAA1671, ZNF503, DCLK2, CFAP99, FOXL1, GDF5, LGALS1, SLC14A1, SH3BGRL, RNF152, FAM171A1, KLF2, IQUB, ABI3, HMMR, TRIM67, RYR2, ANK1, PRKCB, EYA1, ALPL, ZFHX2, SEMA3E, CFAP46, PIERCE1, KIF19, SPA17, HOATZ, ECHDC3, DSCAM, SHD, NOVA2, NHLH2, EIF4EBP3, CELF5, RHOH, LAMA2, EFCAB12, MME, DLGAP2, ZNF474, BAALC, CLDN5, CCDC146, PROM1, TMEM231, SMIM39, TEKT2, ENPP2, TSGA10, CCDC180, TPR, SPMIP1, PRPH, POTEF, BTBD17, NDN, PTPRN, ZNF469, SLC2A13, EBF4, CFAP90, ABCA4, PCDH17, KIAA0408, ZMAT1, SLC4A5, SLC7A8, CFAP61, KANTR, MAPK8IP2, PNISR, KIF21A, PLPPR1, EGR1, KLHDC8B, SPMIP6, VWA7, GRIN2A, PLA2R1, TRPV4, TMEM179, RSPO2, BRINP2, KIAA1549L, STIMATE, CFAP276, KLHL33, ATP13A5, NKAIN4, KIF26B, CDRT4, PRRT2, CACNA2D3, PCDHGC4, PCDH11X, DACT3, HCLS1, WNT4, SLC60A1, NPPB, TG, C12orf76, DRC7, XKR7, COL11A1, TMEM45B, IGFBP3, CST1, NETO1, TECTA, ITGA10, LIN7A, TTLL10, POU2F2, RAB6C, SLC12A5, JMJD7-PLA2G4B, EPHA7, LRP1, JAM2, STAB1, VGF, OGDHL, ADAM33, EPCIP, KIF18A, CCDC18, BAZ2B, LANCL3, ITPR2, TSPAN7, AK5, ZNF319, DNAH5, HYCC1, TENM1, CPEB2, ANTXR2, PELI2, CNTNAP5, RPE65, TOX3, OSBPL6, IGLON5, PLCB1, SLC6A17, BTBD9, ARHGAP22, MARCHF4, SCG5, DOC2B, MMP7, RIMS4, FGF9, GRIK2, GLT8D2, IL13RA2, TMEM151B, DEPDC1, LRRC8C, BCLAF3, DCP1B, FAM107A, SEMA6A, FXYD6, JAKMIP1, NRXN2, CACNG2, OPCML, PEAR1, OSCP1, PRKCE, PRICKLE2, TMEM178B, GABRA3, MAP1B, UNC13A, CDK5R2, STK32A, GNAO1, FBN2, RHOU, C22orf15, LOX, MAP1LC3A, SRPX, SYT3, PROS1, POTEE, EFNA5, TMEM232, CDH4, PRR12, THSD7B, PIF1, VAT1L, CFAP52, NRXN3, ST8SIA6, KCNK13, PGM2L1, CSPG4, NPIPA3, MYT1L, GPC6, PAIP2B, JAM3, COL1A1, FANK1, KIF14, ZNF441, DNAH10, DNAAF3, TAS1R1, KITLG, KRABD2, AJM1, LRRN2, NPIPB8, ENKUR, GCHFR, KCNMA1, RAB30, DGKK, AFF2, RUMY4, ROPN1L, ARMC2, ADRA2B, GRIN2B, GAS7, NECAB2, FREM1, MAP6, PCDHA6, LCA5, RPS6KA2, CAPSL, EIF3CL, AGO2, CLEC14A, CLCN4, SAMD5, GREB1, NOVA1, DNER, KIF1A, PTPRD, SPACA9, ELOVL2, PALD1, C7orf57, PINX1, ANXA6, GRM5, TNR, ANKRD12, PMP22, ENO4, GALNT16, SAXO4, PALMD, A2M, GNB3, DHRS9, RAB6D, NTRK2, POC1B-GALNT4, DOCK3, CADM2, SATB2, CFAP77, RNF39, GABRG2, TRIML2, CLCA2, FAM20A, TUBA1A, TTLL3, SNAP91, TCTN1, SLC17A8, BCL11A, APCDD1L, HIVEP2, CFAP95, SFMBT2, C5AR1, BMP3, SORBS2, GRIN3B, VSTM2A, GPRASP1, AMZ1, ITGAX, NEK11, ANGPTL4, C6orf118, CFAP251, SHISA9, RUNX1T1, HMGA2, GABRG1, CCDC112, CDH13, MAOB, C10orf105, RAB27B, RBP1, LRRC15, EDIL3, VSNL1, HSD11B1, DLK1, NOTCH4, LASP1NB, PPP1R13B, CDHR4, CLDN11, ESRRG, NEFM, C3orf70, BMERB1, FN3K, RFX2, ZIC3, RAI14, GABRQ, CST4, SHANK1, CSRNP3, GUCY1B1, SSX1, CROCC2, CCDC177, EBF3, ADAM23, ZIC1, COL10A1, DOCK10, TMEM132B, PIH1D2, NRIP3, PPP2R2B, BAIAP3, SLC2A5, CD93, ZNF117, DRC5, TCN2, PLSCR4, SLA, CPNE6, ZC2HC1A, EPHA3, NCAM1, SNX29, TAFA1, TANC2, CD200, F2RL3, FOXO1, PPP2R2C, TTC29, CHRNA4, SHISAL1, PITPNA, FBN1, OTP, ONECUT3, TLL2, GLDC, ADAMTS12, TENM4, TNFRSF18, GRIA1, TMEM200A, CREB5, FANCM, PAK5, GADD45G, CCDC81, NEFH, MIS18BP1, RSPH1, PCDHB16, CADM3, MYEF2, EVI2A, GOLGA4, MYO16, ASTN1, DYDC2, VCAN, ZNF804B, RIBC2, NOS2, GRID1, UNC5D, EML6, WSCD1, TPPP3, KCNT1, RPGR, EDN1, RSPH9, GFOD2, CXCR4, GRM4, CKB, ADGRB3, KCNK9, ADCY1, DNAH9, TEKT1, ALG10B, PIM2, ARX, DDC, COL5A3, PACSIN1, LIX1L, CHRDL1, LRRC18, APC2, FAM110B, CRLF1, LSAMP, SIAH3, IRS4, PDE8B, KRT6C, MCC, TNRC6C, CCDC159, SHROOM2, CRTC1, FHIP1A, DNAI1, TCF4, PTPRC, FXYD7, GPX7, NECTIN1, NEK10, DNAH1, DTNA, GDPD1, ESM1, SDK2, PLXNA4, LGR4, ZNF221, PRRT3, PKIA, ADAM19, DEFB4A, CEP290, GABRA1, TCEAL2, LIM2, ESAM, DYNLT5, SLC39A12, FOS, SYNE2, DCLK1, STMN4, PMF1-BGLAP, GRIN1, STX1B, ATP1A3, RTN1, CACNA1S, BACH2, CEP15, PCOLCE, DNAH12, GPNMB, KCNK10, ADAMTS14, SLC22A8, FAM227A, FLRT2, HMGCS2, FRMPD2, CHRNB2, ZNF423, RHOJ, CFAP206, SSBP2, IFT81, TSPAN18, COL4A6, PTCHD1, RPH3A, BMF, ESF1, NREP, MAPK15, COL15A1, NR3C2, GUCY1A1, C11orf16, HECW1, HECW2, CCDC186, DDR2, CDH2, POTED, PDE4A, NHLH1, PDE7B, GIMAP1, CP, KLHL4, UNCX, ZNF552, DAB1, SP140, SSTR2, SPOCK1, TMT1B, DOCK4, UNC5B, APLP1, COLEC12, JCAD, DAW1, FOXN4, SOBP, HMCN1, PCDHB13, FAM124A, RGS12, CFAP43, UGGT2, HES1, CFAP74, CKAP2, PHYHD1, CSPG5, LGI1, ETFRF1, EVL, ACTA2, KIF17, PDZD4, RRAD, ZBTB8B, MN1, ST6GAL2, CCDC190, LRRIQ1, ATP9B, CA10, CRTAC1, OTX2, NLGN4X, MYH7, GOLGA6L4, GRIA2, PTHLH, MAP7D2, SV2A, ARHGEF15, BDH1, NPIPA2, GRIA4, ECM1, CNKSR2, CLCNKA, CENPC, ZNF713, PHF24, ATP5ME, GABRB2, CFAP73, CELF2, PITPNC1, BDNF, RADX, SPOCK2, BRINP1, PREX1, SCN9A, PDE1B, GIMAP6, MMP16, CCDC171, SLC45A1, PLA1A, TREM1, ASPN, AMER3, RIT2, PIGZ, AKAP14, CKAP2L, DOCK8, SPEF1, PDE3A, TBX2, SLC17A6, AKAP6, LMX1A, RPH3AL, APBA2, CIMIP2B, TP73, TUNAR, DUSP6, SLC8A2, ZNF43, RGS22, CLIC6, ESR2, RNF150, PAEP, KCNA5, COLQ, TTLL7, CDO1, GMNC, SYNE1, CFAP45, ZNF823, ARHGAP24, DLX6, CFAP96, MLLT1, AGBL2, SALL1, ZFC3H1, MGAT3, BMP7, PRND, LMF1, PSD2, SYT1, RAB3A, CIMIP6, MAGEL2, FAM47E, KCNC1, WFIKKN2, ANKRD23, BRCA2, IL31RA, PTPRM, MEF2C, AP3B2, CA4, NELL1, SESN3, LY6H, COL6A1, RAPGEF4, DTX1, SLC24A2, SPOCK3, CD302, SLC28A3, CCDC68, MERTK, WDR93, CSF3, PTPN5, PARVB, DGCR6, KCNC3, AADAC, NNAT, ISM2, ROR2, RBFOX1, ATP6V0D2, GABBR1, LPAR1, VCF2, SV2C, ANKRD36C, CMKLR1, PCDH19, CIMIP5, HBE1, APLN, PAK3, TMEM168, LRGUK, ZNF653, LY75-CD302, CXorf58, CFAP57, LINGO1, LMNTD1, KCNIP1, PNMA8A, GABBR2, FBN3, CARD8, TPPP, FOXJ1, MAGEE1, NIBAN1, PEX26, HPCAL4, COL6A3, GABRB1, TMEM190, CCKBR, GLRA3, PHF21B, SHANK3, SRGN, BNC2, DPYSL3, BCL11B, LENG8, MCIDAS, APBA1, HAPLN3, GPR50, TUBB4A, PPFIBP1, PARD3B, OLFML3, CACNA1C, DPP10, DGKB, DENND6B, DMTN, SPON2, SMIM38, ADAM11, SOD3, FABP6, ANKRD45, TNFRSF13C, INSM1, NTSR1, SCN2B, TRIM52, SAG, CNTRL, MAGI2, ZMYND10, CFAP210, CERS4, NKD2, ZNF92, DIP2C, STAT5A, TM4SF18, SYT5, SULT1B1, BARHL2, RAB36, GSTA3, ADGRA2, SYNPR, VTCN1, HBB, CECR2, CDH20, PDE4B, DMRT3, ST6GALNAC3, KLF9, GOLGA7B, SCN3B, SLC13A4, CIMAP1B, ID4, CCDC8, ADGRG2, FGF5, MMP1, TP53INP1, ANK2, HTRA3, IGSF9B, MAPK8IP1, STK32B, CFAP221, UBALD2, NALF1, HYDIN, EEIG2, FLT1, GOLGA8K, C22orf42, ZNF71, DNAI4, XKR4, TACC2, ABAT, LRRC73, CNIH3, GSTM2, VWA5A, CACNA1A, LPXN, LMX1B, FEZF1, ACHE, EPB41L3, DNAI2, ADCYAP1R1, CAMK2N2, ZIC2, STOML3, ADGB, CENPE, CCL18, GSG1L, KCTD8, CACNA1D, MORN5, SRCIN1, BAIAP2, CDC20B, CCN5, SLC35F1, TNFSF12, OLFM1, PAPPA, EMILIN1, STUM, KIAA2012, CPNE5, GSTA4, CYP46A1, PRUNE2, VSTM2L, CHST11, LONRF2, NR2F1, RBMS3, CCDC66, TTC28, EPHA5, GRIK1, COL14A1, SCUBE3, ECSCR, SLC1A2, P3R3URF-PIK3R3, LIAT1, CCN2, FHAD1, MAGEB2, ADAMTS8, SIGLEC15, BGN, PLCH1, DRC1, SLC4A10, NEXMIF, SPIN2A, POU3F2, CFAP144, TFEC, HUNK, GJD2, IL33R, KCNH5, ADCY2, ILDR2, GLIPR1, ZCCHC18, CNTN4, FZD3, PLPPR4, SVEP1, PABPC5, KDR, FNDC10, JAG2, MAP3K19, SMIM5, KCNS2, PLXDC2, CHST7, CUX2, FAM81B, ARHGAP20, RPL36A-HNRNPH2, GLB1L, MMRN1, CALY, CORIN, ADGRB1, PCDHB10, ZNF776, PCDHGA9, CHD9NB, EPHA6, TSC22D3, CLDN2, GIMAP4, CDH11, LHFPL4, LRP2BP, SGSM1, SGCD, LRRC23, CLEC11A, ENTREP2, CABP4, NELL2, CHRNA7, SCART1, CADPS, DRC9, KCNK3, NKAIN3, GOLGA8O, CFAP141, HIC1, ERAP2, SFRP2, GAS2L2, FITM2, SORCS2, MS4A8, SEMA6D, PCDHB2, CCDC7, COL13A1, SARDH, ANKMY1, CACNG7, AOX1, ASXL3, LRFN2, DENND2A, NSG1, DPYSL4, ZNF568, GFRA2, CYP4X1, SERTM1, NR4A2, LRRTM3, ROBO2, MAPRE3, ANGPTL2, SNTB1, AGAP2, VWA3A, FAT3, PRR36, CCDC33, ZBTB7C, COL6A2, SAXO2, CACNG5, MAK, PCDHB9, BCAS4, HAS3, ANKRD66, TIPE1, SOX1, CEL, C1QTNF5, PTX3, TLL1, SVOP, PLA2G4B, PCDHA2, VEPH1, MEIS2, DYSF, NOS3, ATF3, CCDC157, CCDC88A, SIX3, FOLR1, C1QTNF4, NAV3, ADCY8, CDH23, PROCR, CCDC60, ATXN1, ICAM2, PGM5, FRRS1L, FAM222A, DRC3, ADAT2, SHROOM4, SPOCD1, PAQR8, FRMPD4, NHSL2, RESF1, ZNF626, SLIT1, HHEX, SHC3, MAB21L2, PGF, CLDN19, DSCAML1, CRABP1, SEMA4G, SNRK, TMEFF2, ETV1, LDLRAD4, VWA3B, ZNF891, CPE, TENM2, OGN, CLXN, ERICH3, AIFM3, DSEL, IGF2, CENPK, TTLL9, PPP1R1A, ADAMTS10, CSDC2, KCNE4, ABCG1, EGR2, LYVE1, ENG, COL2A1, KNDC1, GFRA1, KCND2, CERKL, INA, NXPH1, SFXN3, ACP5, TBC1D8B, AMTN, DLGAP1, ADAMTS2, DUSP18, CCNO, CHST2, SCN8A, MST1, CALCRL, SCN7A, HCN4, HYPK, SCARF1, PCDHA4, JPH3, MARCHF10, TTC14, ATP10A, CCDC78, COL8A1, CHGB, ZFP36, LUZP2, ETAA1, CALML4, JAKMIP2, BRSK2, SNCAIP, CFAP70, DRP2, HRNR, MINDY4, NBEA, SLC6A1, CCDC39, IGSF21, LHX5, SLC16A12, GABRA2, SLC2A9, DOK6, LRRC4B, ZNF107, SEMA3C, EGR3, ADGRL3, ARMC3, FAM43A, VWC2, CASZ1, DMRTA2, VIM, SH2D7, COL5A2, SIK3, CD248, SLC25A27, STMND1, DNAH7, INAFM1, SH3BP5, CACNA1H, IL5RA, LTF, SYT16, SCN3A, PPARGC1A, NRXN1, TMTC1, TH, GIPR, TOX2, TMEM132E, GPC4, ABI3BP, PNMA8B, ATRNL1, NEFL
Column: mmc4.xlsx-DOWN_venn_result1704159101522-elements

Genes (570): LGALS9, MAP3K9, CXCL10, LAT2, EMX1, AVPI1, ZNF816, PRICKLE1, TMEM184A, DOK3, PMEL, DHCR7, TKTL1, ZPLD1, LRFN5, LIPG, SHISA2, PADI2, FHDC1, ADAMTS4, ZNF320, AK4, ETS2, TXK, ZNF737, NRARP, NTN1, XDH, TNFAIP6, IGFL1, PSG1, XAF1, IVL, G0S2, TMEM9, DIO2, RASIP1, C1R, IFI44L, TENT5A, INPP5J, ZNF285, TNS4, SEMA3D, IRAK2, IFI6, PLAT, GPR139, IRF7, PLA2G2F, CTH, TNFSF10, HLA-C, GNE, RHOF, FABP5, ZNF331, PRSS8, CEMIP2, DES, ISG20, CASK, WNT7B, ZNF488, GJB2, TRMT11, GPAT3, SWT1, RSAD2, NTS, TCF4, NR4A2, SLC28A1, CXXC5, CLDN1, NAMPT, KLHL14, PROSER2, RGCC, ADAM19, UBD, PRSS35, DNM1, ITGA10, MBNL2, UNC5A, KAZALD1, LY6K, ETV1, VSIR, ADGRE2, SFRP1, KRT6A, CABP7, SERPINA1, RGS1, SNX16, ANGPTL6, AQP5, ATF7-NPFF, RIGI, CDC6, SH3BP1, THUMPD2, HLX, MARCHF1, TRPS1, CDC50B, IVNS1ABP, IDO1, ARL14EPL, NMRK1, LRRC32, CLDN10, SCO2, ALPG, DHH, PC, ESCO1, CSKMT, PPP1R17, C1orf116, UGT1A5, DMRTA1, SPRR2D, SACK1A, CXCL6, ZNF92, MYZAP, GEMIN2, ALOXE3, ANXA10, TCF7L1, P2RY11, F12, SMPDL3B, AIF1, VANGL2, PTPN3, TNXB, CSAG2, AMN1, CXCL1, EREG, PLAC8, MVK, CHST15, ANKRD16, WFDC2, ZNF268, NAT1, EDAR, GABRP, ALOX5, POGLUT2, HLA-F, NMB, TGIF2-RAB5IF, TUBD1, TGM1, NECTIN4, OAS2, NEURL1, CORO6, AMIGO2, GJA5, SLCO3A1, SDCBP2, TNFRSF10C, VASN, FRY, STXBP2, IL1RAPL1, LRRC61, ANXA3, SPRR2F, ZGRF1, PPAN-P2RY11, ZFP42, PTCHD4, OBSL1, SPRR2B, OAS3, NPY1R, AKR1B1, PRDM8, UPK1B, FAM86B1, OASL, SPHKAP, DTX4, POLA2, SLC6A9, CASTOR1, TOP3B, BDKRB1, THRB, DEGS2, OSBP2, FKBPL, SLC1A3, SPRR2E, ARF4, KLK10, DNAH14, WDR76, KDF1, ST6GALNAC1, GFAP, TMEM38A, RDH10, WNT10A, CGN, BST2, PRICKLE4, NPPA, HSH2D, ZNF155, DPPA4, GATA3, ARNT2, LRP3, H2BC12, TNFSF15, ISG15, PLCXD3, GDA, CYP4F2, DEFB4A, MOB3B, FBXO6, PLP1, PCDH7, PLEKHG1, SPTB, RTN4R, ST18, CDA, GPSM2, PSG8, HSF2BP, IFIT2, PEX7, EPGN, IL1RN, ACKR3, FAM111B, PTPRZ1, ADAP1, SERPINB3, LPAR4, IL6, PIK3AP1, COBL, ZSWIM4, FBLN1, LLGL2, MXRA5, E2F8, TRABD2B, SPRR2A, BATF2, IFNL2, MUC4, SPINK5, SPTBN2, CASP14, KCNK15, NDST4, EOMES, EVPL, PARP9, UNC13D, SMIM43, RAB11FIP1, IFIT1, FAM167B, IGSF11, ZNF57, COXFA4L3, SULT1C2, S100P, ZNF257, EBF2, SERPINB1, BDKRB2, CALB2, CASQ1, PROKR2, PSCA, KLK7, TINCR, B3GNT3, BNC1, USP43, NEUROD6, GCH1, CCNB3, CHDH, IFI35, IFIT3, KRT31, RNASE4, BMX, PLAAT2, ANKRD34B, B4GALNT4, ZFPM2, SLCO4A1, HTR1D, GPR12, ADAM8, TMPRSS13, MUC1, GRAMD2B, KCNIP3, SLC43A3, DNASE1L2, NR1H3, NPIPA9, STEAP4, TRIM23, STS, HOPX, COG6, WSCD1, ICAM1, CHRDL1, LAMC2, USP44, C4orf36, KBTBD8, FABP7, RPS10-NUDT3, GCOM1, NET1, KRT6C, SPP1, NHSL3, ARG2, CABLES1, PSD4, PPP1R16B, CXCL3, HS3ST1, MX2, PPL, LRG1, ADORA2A, CALB1, DMBT1, UGT1A6, ZSWIM2, FGF7, ADGRG6, ATP6V1B1, NCF2, SLC6A15, ADAM28, CCL2, PLAAT4, GUCA1A, ZNF485, STK38L, EFEMP1, TNFRSF11B, CHAC2, RELN, PAX8, ADGRF4, AKR1C3, SCN1A, TMEM225B, LYPD3, EEF1AKMT4, PRKAA2, LRATD2, IPO4, SP6, CCN3, H2AC6, RBM47, SLC45A2, PCP4, SEMA3B, ZFAND2A, TMPRSS3, HSD17B6, BRINP3, CFI, ZNF696, DENND2C, MMP3, GREB1L, ACE2, CD34, PLSCR1, CDR2L, ZWINT, PTGES3L-AARSD1, PDE1A, MAB21L4, OCLN, RPL36A-HNRNPH2, TERT, C5orf47, SLC39A4, CCL5, MYEOV, TMEM182, KLHDC7B, RAB15, S100A8, ULBP1, TMEM217, DIRAS3, PKMYT1, KRT14, PPP1R14A, PTPRU, MAL, PRR5, TGM2, DLL4, KRT15, PEDS1-UBE2V1, GPRC5B, PLEKHA6, DDIT3, PRIMPOL, GDF9, MACC1, SEMA3C, MTARC1, PINX1, CLVS1, SPRR1B, SOX15, HSPA2, PI3, KRT81, C16orf96, GPNMB, CXCL8, SPNS2, IL1R2, PADI3, ALPP, HLA-B, SLA, RARRES1, KRT6B, MYPN, CD70, WHRN, NOTCH3, KCNMB4, KCNH7, CRYAB, MFSD2A, SLC6A12, AMDHD1, SS18L2, MTFR2, CLTRN, RASD1, ZEB2, PAQR5, VXN, MLH3, KLK8, ZNF114, SACK1D, ASIC2, NEUROD4, MAMDC2, CXCL16, USP18, LYVE1, C19orf38, MSLN, HS6ST2, PRR29, PPARG, GJB4, TFAP2A, LYPD5, SLC35G1, GRAMD1B, CALML5, SCNN1A, SLC15A3, SHANK2, HERC6, RAB43, CPVL, ABCB1, PLIN2, VNN1, ERFE, TLR7, HID1, FGFBP1, SPRR2G, RLIG1, MTTP, BEND4, EHF, TJP3, DCT, ARHGAP9, SERPINB7, OLR1, TDRD10, TCIM, APLN, CMPK2, HMCN2, GRB7, F11R, MRPS6, S100A7, H2BC5, FANCI, ZNF700, CLEC7A, NFKBIA, TVP23C-CDRT4, IGSF3, MISP, AQP6, NPY2R, IFITM1, NEUROD1, URGCP-MRPS24, ARHGEF5, XAGE2, S100A9, PCSK9, NEUROD2, PTGES, HSD3B1, GPR143, LYPD2, CEMIP, CAPN6, SLFN11, ANKRD12, BLOC1S5, ITGA2, ANGPT2, MLKL, TNNC1, IFIT5, TMPRSS5, KRT16, GAL, PRR15, FAIM, ADGRF1, ME1, MYOC, LCN2, ANGPTL1, KRT86, ESRP2, MPZL2, ERICH5, SYNJ2BP-COX16, CSF2
Column: mmc4.xlsx-UP_venn_result17041605988462933-elements

Genes (289): MMP7, GABBR1, RFX2, C4A, PDE1B, NXPH1, C4B, SHANK1, CD74, PLAT, KCNE1, H2AC6, CACNA1C, GRM1, DNAI4, SV2C, KIF17, PRKCB, KCNE4, TUBB4A, COL5A3, PITPNM3, SLITRK3, CDH23, TMEM231, SULT1C2, ADAMTS2, DOC2B, PDE1A, PCP4, NEFH, SSTR1, GABRA4, PDE4A, ENKUR, FRS3, LTF, HSD3B1, ACE2, BAIAP2, MAPRE3, STX1B, MAPK8IP2, RYR2, RSPH10B, ACHE, SRCIN1, GABRA1, MEF2B, MCIDAS, DNAAF1, CSF2, NTS, NRXN2, CACNA1B, LDLR, GPRIN2, LTBP1, CACNA1I, TNFAIP6, CCL5, TH, CACNA1G, PRPH, ADCY8, NOS2, CALB2, FZD1, ALK, PRKACA, TEKT1, GLP1R, MAGI2, SLITRK1, DAB2, ASPN, PTPRD, SST, AGAP2, EFHB, KCNC1, CFAP77, CACNA1S, STXBP1, CADM3, KCND2, RAPGEF4, SHISA9, SPAG8, LYN, CASQ1, KCNMB2, SPAG17, UNC5B, IGFBP6, FOXN4, L1CAM, LGALS1, SPA17, TRPV4, FBN1, DNAH6, APC2, GABRB1, CALML4, PPP1R1A, ATP1A2, NLGN3, GRIK1, DDC, C5AR1, CACNG2, SCN1A, TCF4, ARHGDIG, GRP, AIF1, COL6A2, LRGUK, CFAP161, GABRG2, RABL2A, LUM, RIMS1, PEX26, DRC1, EPHA6, KIF5A, SCN3B, SLC8A2, SCN7A, ABCC8, IL1RAPL1, NPPA, CX3CL1, WNT4, CXCL6, TCF7, CXCL3, CACNA1D, NEUROD1, GNAO1, APBA1, SYN1, GIPR, FGF5, PCOLCE, FOXO1, PITPNA, COL5A1, GFAP, MAPK8IP1, COL6A3, TCTN1, CCDC39, GRIA4, SCN2B, BLOC1S5, MUSK, FGFBP1, NEFM, ROR2, FGF7, DNM3, COL6A1, CFAP126, CACNA1E, CNIH3, PRKCE, GRIN1, SV2A, COL1A1, DNAH12, FOXJ1, GABRB2, FGF9, KCNIP3, CACNA2D2, CFAP52, SPAG6, DNAH7, DNAH1, DNAH9, CCDC40, AKR1C3, DNAI3, RAB3A, CCNO, PEX7, DNAH5, ADGRB1, LRP1, NRXN3, ROPN1L, TNRC6C, TEKT2, PACRG, SHANK3, GABBR2, IGFBP7, DNALI1, IGF2, HYDIN, KCNJ5, ATP2B2, NFATC2, CXCL8, CXCL14, MME, RSPH10B2, LRRTM3, EFNA5, HTR2C, RSPH9, NECTIN1, CFAP45, SEMA6D, GRIK2, MAOB, AKR1B1, AKAP14, NOS3, THY1, PLXNA4, CXCL1, PNOC, BCAS4, CAMK2B, IL5RA, SPACA9, ADCY1, MAPT, DNAI2, GRM4, NEUROD4, PPP2R2C, NGEF, SCN9A, GRIN2B, CCL18, RSPH1, GRIN3B, SPP1, TEKT4, CNIH2, MMP3, NETO1, CFAP70, RPS10-NUDT3, AGO2, PKIA, PTPRN2, RPH3AL, DLGAP2, IL6, CFI, H2BC4, COLQ, ANK1, KCNMA1, GABRA2, DNAH14, SSTR3, DNAI1, PTPRC, UGT1A6, GRM5, KCNIP1, PTPRN, LRRTM1, OGN, CTNND2, NMB, ATP2B3, PCSK9, ATP1A3, GNG2, RSPH4A, NRXN1, GABRG1, ADAMTSL2, DRC2, HCLS1, SYP, SULT1A1, PIERCE1, PDYN, RPH3A, INSM1
Column: mmc4.xlsx-d-full-string_interactions-node1; mmc4.xlsx-d-full-string_interactions-node2

Genes (151): LYL1, ADCYAP1R1, DTNA, CHAC2, SHC3, AXIN2, PRRT2, CCDC68, IFIT3, BCL11A, PLXNA4, KIF1A, MAP1B, ADCY5, CEL, ZIC2, SEMA6A, CCL5, CACNA2D2, ITGA2, POU3F2, OASL, STMN4, A2M, SCN3B, POSTN, DEGS2, CSF2, SPAG6, IGLON5, VIM, ADCY2, KCNN2, COL2A1, ADGRL3, BDKRB1, CXCR4, FGFBP1, LIPG, CERS4, ATP1A3, SH3GL2, JAM2, IVL, TUBB4A, MEF2C, KCNQ2, SLC1A2, CP, PLCB1, FGF13, NLGN4X, TENM2, SLIT1, ATP1B2, SCN3A, MMP10, SCN2A, HSD3B1, CNTRL, MYT1L, EPHA3, CFAP45, CRB2, KIT, SIX3, SLC1A3, GRIA2, APC2, SHANK1, SYT1, COL11A1, FZD3, SOX6, DLGAP1, TGM1, GRIN2B, CBFA2T3, GDF5, ISG15, GRIN2A, CNTNAP2, NEFM, TUBA1A, ID4, SYP, SNAP25, SPAG17, KCNJ5, IFIT1, CACNA1A, GNG2, LDB2, NTRK2, TENM4, ZIC1, COL1A1, APBA1, CX3CL1, CXCL10, MAOB, NEGR1, COL5A3, BCL11B, MMP3, COL3A1, CACNG5, GPX7, CXCL14, TCF4, SERPINA1, PPARGC1A, STS, NTSR1, NRXN2, IDO1, CRB1, GABBR2, SCN8A, ATP1A2, MAP1LC3A, LIN7A, ADAM23, GRIA1, ZIC4, NEFL, PREX1, NR1H3, SNAP91, RSAD2, GPC4, NCAM1, EPHA7, LGI1, GNB3, PPP2R2B, JAM3, IFIT2, GFRA1, CNR1, KCNN3, TTR, TEKT2, ABCG1, ROBO2, PAK3, HTR2C, SNTB1, CMPK2, LEF1, PAK5
Column: mmc4.xlsx-s-full-string_interactions-node1; mmc4.xlsx-s-full-string_interactions-node2

Genes (112): ASPM, SPRR2E, FANCM, THY1, HMMR, CLEC14A, KIF18A, KRT6A, CLDN2, DOCK4, FOSB, HSD11B1, MERTK, ITGB3, GJA1, CENPF, LUM, DEFB4A, HSD3B1, VCAN, FLG2, ITPR2, CDH11, ANKRD36, FGF5, SERPINA1, CDH2, GIMAP6, TOP3B, CP, CEP152, RPS10-NUDT3, GIMAP4, ITGA10, EGR3, GNG11, FBN1, S100A8, CALML5, PROS1, PGF, ADAMTS2, EGR2, NOS3, TGM1, S100A7, IGFBP7, CKAP2, BRCA2, PDGFC, TLR4, COL1A2, KIF20B, SPRR2D, COL1A1, LTBP1, CLEC7A, POSTN, BGN, FLT1, KRT16, COL3A1, SPRR2G, TEK, ATF3, SPRR2B, PLCB1, DEPDC1, CENPK, TNXB, KITLG, SPRR2A, FOS, ESR2, EGR1, SHC3, CSF3, PLAT, FGFBP1, AKAP12, ACVRL1, STAT5A, CCN2, SYNE2, SPRR1B, TJP3, CENPC, CEP170, PMP22, CENPE, SPRR2F, PREX1, CCRL2, CASP14, NDC80, COL6A3, CNTRL, CSF2, ENG, SERPINB2, ZEB1, TTK, VIM, MIS18BP1, KDR, KIF14, KRT6B, MMRN2, STS, COL5A2, ANKRD36C, SYNE1
Column: mmc4.xlsx-ep-full-string_interactions-node1; mmc4.xlsx-ep-full-string_interactions-node2

Genes (77): NTN1, OASL, ALPP, ST6GALNAC1, IFI6, CLEC7A, XAF1, PAX8, HLA-C, PPL, GPSM2, MX2, LGALS9, OCLN, HLA-B, IFIT2, H2BC5, IFI35, DHH, MUC1, RIGI, IFIT5, MUC4, EVPL, SPP1, ISG15, GCH1, KRT16, XDH, USP18, CCL2, IRF7, STXBP2, TG, WHRN, PC, OAS2, S100A9, PARP9, HSD17B6, ME1, E2F8, ITGAX, IFIT1, IFIT3, NAT1, AOX1, DLL4, CLDN1, CDC6, H2AC6, KRT6A, CGN, GALNT12, RSAD2, DHRS9, UNC13D, CST1, PPARG, IFITM1, HHIP, CST4, GDA, F11R, UNC5A, HLA-F, OAS3, ICAM1, RDH10, ALPG, IFI44L, HERC6, VANGL2, NOTCH3, CASK, S100A8, PRICKLE1
Column: mmc4.xlsx-en-full-string_interactions-node1; mmc4.xlsx-en-full-string_interactions-node2

Genes (37): OAS2, PRKACA, CAMK2B, CACNA1C, RSAD2, CENPE, CCL5, ISG15, OAS3, OASL, COL1A2, IFIT1, IFI44L, CXCR4, RYR2, LUM, FBN1, COL1A1, CX3CL1, IFIT2, CXCL1, IRF7, CACNA1D, CALML4, GNB3, RIGI, TTK, DNAH5, ASPM, COL3A1, CXCL10, CENPF, KDR, DNAI1, USP18, GNG2, IFIT3
Column: mmc4.xlsx-ALL-string_interactions-node1; mmc4.xlsx-ALL-string_interactions-node2; mmc4.xlsx-ALL-id

Genes (36): RSAD2, CCL5, IFIT1, CAMK2B, RYR2, DNAH5, GNG2, COL3A1, OASL, COL1A2, RIGI, CENPF, KDR, GNB3, CXCR4, IFIT3, CX3CL1, COL1A1, FBN1, IRF7, IFIT2, IFI44L, ISG15, USP18, CALML4, OAS2, CENPE, OAS3, CACNA1C, CXCL1, DNAI1, ASPM, LUM, CXCL10, CACNA1D, TTK
Column: mmc4.xlsx-ALL-PRKACA; mmc4.xlsx-ALL-PRKACA_1

Genes (11): IFIT1, ISG15, RSAD2, GNB3, IFIT2, CXCR4, CXCL10, CCL5, OASL, IFIT3, CX3CL1
Column: mmc4.xlsx-ALL-GNG2

Genes (9): COL3A1, LUM, ASPM, CENPE, TTK, FBN1, CENPF, KDR, COL1A2
Column: mmc4.xlsx-ALL-COL1A1

Genes (9): RIGI, IRF7, IFI44L, OAS2, IFIT1, OAS3, USP18, IFIT3, RSAD2
Column: mmc4.xlsx-ALL-ISG15

Genes (271): GABBR2, NRXN2, TRPM3, DRC1, PLXNA4, ARHGAP20, HRNR, AFF2, IGFBP7, SLC6A1, ATP1A2, C1QTNF4, CD248, GRIN2B, PRICKLE2, PRUNE2, LRRIQ1, GMNC, BAIAP3, SCN8A, CLXN, SLITRK1, SPAG6, CFAP47, NME5, SEZ6L, FNDC10, SSTR3, VSTM2L, PNMA8B, CFAP46, CEND1, SYP, CDH13, GLIPR1, VTCN1, CADPS, MAGEL2, ERV3-1, CLDN19, NEFM, PDE4B, ARMC3, TMEM178B, KLHL13, MAP1A, COL5A3, KSR2, APCDD1L, MEF2C, ADGRB3, TENM1, PRR29, CP, SPAG17, PMP22, PLCB1, CERKL, RPE65, FAM81B, KRT6C, CDHR4, FMN2, SLC16A10, BMERB1, LRP1, SPON2, LUM, NOS3, TM4SF18, TRPV2, VCAN, CHD9NB, ADGB, CNTNAP5, CCDC88A, SLC13A4, EPCIP, AMTN, CHST1, JAM3, FAM43A, PTX3, PCDHB16, TNRC6C, RAB3C, GIMAP6, GRP, ADGRA1, KNDC1, NEGR1, LYVE1, EGR1, SRGN, ATP2B2, SYT5, PRR36, SHANK1, GIMAP4, SLC4A5, CLCN4, VIM, PAPPA, DNER, CELF5, CCDC8, CIMAP3, VWA5B1, RHOJ, KCNMA1, HTR2C, FLRT2, PTCHD1, TCF4, PTPRN2, CFAP45, ONECUT2, CX3CL1, DYNC1I1, CBFA2T3, MAOB, CCL18, CD93, SHD, P3R3URF-PIK3R3, GALNT1, CFAP43, CDH11, SIX3, TUBB4A, COL1A1, ZNF521, SIGLEC15, PEAR1, TEKT2, EEIG2, SHISA9, MNS1, LINGO1, TMEM151B, MCC, ENKUR, LTBP1, APC2, ADAMTS2, THY1, DGKI, DOCK3, TSC22D3, SLC14A1, SCUBE1, FGF5, MAP1B, DNALI1, TENM2, GALNT16, MAP1LC3A, FBN1, SYT13, PKIA, ASXL3, COL10A1, OGN, ECEL1, ATG9B, DAB2, TIPE1, TCN2, SH2D3C, TNR, FRMPD3, FAT4, EPHA5, MAP6, NTM, NECAB2, FAM216B, ADAMTS12, ABI3BP, CLEC14A, ESM1, APBA1, GASK1B, ACP5, AK7, SERPINB2, EMILIN3, DPYSL3, ATP1A3, SEPTIN5, NAV3, DAAM2, SHROOM4, GLT8D2, KCNJ5, ANKRD12, COL6A3, TPPP, KCNIP1, HOATZ, SYT1, DNAH9, ACTG2, PLPPR4, SCN3B, LOX, CDC20B, CLDN2, CNTNAP2, SHC3, ZNF789, ZMAT1, TANC2, CADM3, HRH2, PHF24, MME, TRIM67, MMRN1, GPR137C, SLIT1, AADAC, NRG3, CSPG5, ERG, SPMIP6, CFAP77, CACNA2D2, CXCL14, COLEC12, CNTRL, FAT3, SMIM10L2A, HCLS1, KCNB1, PDLIM3, ACVRL1, FAM107A, PAK3, ZCCHC12, CELF4, MMP7, FOXJ1, PIH1D2, SOBP, PDE2A, ECM1, TNFSF4, ROPN1L, PREX1, POSTN, ROR2, COL3A1, STOML3, IQSEC3, RUNX1T1, GPR50, CUX2, PCDH11X, KIAA1549L, POTEF, GNG2, VAT1L, PTPRD, FOXL1, GLB1L, SCG2, TTLL7, TPPP3, EGR3, CHST2
Column: mmc4.xlsx-ALL-CST1

Genes (62): CCL5, DMBT1, ALPG, HSD3B1, KLHDC7B, OSBP2, CALB2, PI3, SLCO4A1, EPGN, KRT16, CALB1, PAX8, CXCL6, CAPN6, ALPP, ADAM8, TGM1, IFI44L, SPRR2D, KRT14, RPS10-NUDT3, MMP3, KRT6A, CSF2, SLC1A3, LRRC61, GRAMD1B, STEAP4, LYPD3, AKR1B1, IFIT1, SLC15A3, ARNT2, SCO2, IFIT2, MYPN, H2AC6, TNS4, PLAT, LIPG, FGFBP1, PCSK9, ISG15, COXFA4L3, RHOF, RARRES1, TNFRSF11B, TNFAIP6, TMEM38A, PSCA, RSAD2, UNC5A, PLAAT2, CLEC7A, AVPI1, S100P, CLTRN, IFIT3, S100A8, OASL, STS
Column: mmc4.xlsx-ALL-SERPINA1

Paper: PMC11729032
